Paper: PMC4692070
Source: Rummagene, which extracts columns of genes from supplementary tables. Genes are given as human symbols even where the study used another organism, and not in the table's order.

Column: 12862_2015_526_MOESM2_ESM.xls-Sheet2-Unnamed_5
Genes (14): ABCB1 ABCB4 ABCC1 ABCC6 ABCD1 ABCD2 ABCD3 ABCD4 ABCF1 ABCF2 ABCF3 CFTR TAP1 TAP2

Column: 12862_2015_526_MOESM2_ESM.xls-Sheet2-Unnamed_13
Genes (19): ABCA1 ABCB1 ABCB4 ABCB5 ABCC1 ABCC2 ABCC3 ABCC5 ABCC6 ABCD1 ABCD2 ABCF1 ABCF2 ABCF3 ABCG1 ABCG5 CFTR TAP1 TAP2

Column: 12862_2015_526_MOESM2_ESM.xls-Sheet2-Unnamed_21; 12862_2015_526_MOESM2_ESM.xls-Sheet2-Unnamed_37
Genes (20): ABCA1 ABCB1 ABCB4 ABCB5 ABCC1 ABCC2 ABCC3 ABCC5 ABCC6 ABCD1 ABCD2 ABCF1 ABCF2 ABCF3 ABCG1 ABCG4 ABCG5 CFTR TAP1 TAP2

Column: 12862_2015_526_MOESM2_ESM.xls-Sheet2-Unnamed_29
Genes (19): ABCA1 ABCB4 ABCB5 ABCC1 ABCC2 ABCC3 ABCC5 ABCC6 ABCD1 ABCD2 ABCF1 ABCF2 ABCF3 ABCG1 ABCG4 ABCG5 CFTR TAP1 TAP2

Column: 12862_2015_526_MOESM2_ESM.xls-Sheet2-Unnamed_45; 12862_2015_526_MOESM2_ESM.xls-Sheet2-Unnamed_53
Genes (18): ABCA1 ABCB1 ABCB4 ABCB5 ABCC1 ABCC4 ABCC6 ABCD1 ABCD2 ABCF1 ABCF2 ABCF3 ABCG1 ABCG4 ABCG5 CFTR TAP1 TAP2

Column: 12862_2015_526_MOESM2_ESM.xls-Sheet2-Unnamed_61
Genes (16): ABCA1 ABCB1 ABCB4 ABCB5 ABCC1 ABCC2 ABCC4 ABCC6 ABCD1 ABCD2 ABCF1 ABCF2 ABCG1 CFTR TAP1 TAP2

Column: 12862_2015_526_MOESM2_ESM.xls-Sheet2-Unnamed_69
Genes (17): ABCA1 ABCB1 ABCB4 ABCB5 ABCB6 ABCC2 ABCC3 ABCC6 ABCD1 ABCD2 ABCF1 ABCF2 ABCG2 ABCG4 CFTR TAP1 TAP2

Column: 12862_2015_526_MOESM2_ESM.xls-Sheet2-Unnamed_77
Genes (18): ABCA1 ABCB1 ABCB4 ABCB5 ABCB6 ABCC2 ABCC3 ABCC4 ABCC6 ABCD1 ABCD2 ABCF1 ABCF2 ABCG2 ABCG4 CFTR TAP1 TAP2

Column: 12862_2015_526_MOESM2_ESM.xls-Sheet2-Unnamed_85
Genes (16): ABCA1 ABCB1 ABCB4 ABCB5 ABCB6 ABCC2 ABCC3 ABCC4 ABCF1 ABCF2 ABCF3 ABCG2 ABCG4 CFTR TAP1 TAP2

Column: 12862_2015_526_MOESM2_ESM.xls-Sheet2-Unnamed_93; 12862_2015_526_MOESM2_ESM.xls-Sheet2-Unnamed_101
Genes (19): ABCA1 ABCB1 ABCB4 ABCB5 ABCB6 ABCC2 ABCC3 ABCC4 ABCC6 ABCD1 ABCD2 ABCF1 ABCF2 ABCF3 ABCG2 ABCG4 CFTR TAP1 TAP2

Column: 12862_2015_526_MOESM1_ESM.xlsx-Sheet1-Unnamed_2
Genes (6): ABCB1 ABCB4 ABCB5 ABCB6 TAP1 TAP2
